Paper: PMC10796384
Gene lists read by software from the paper's tables and supplementary files (Rummagene). Names were converted to human gene symbols, whatever the organism studied; row order is not kept.

Column: 41467_2024_44841_MOESM1_ESM.pdf-4-Gene; 41467_2024_44841_MOESM2_ESM.pdf-2-Unnamed_1; 41467_2024_44841_MOESM4_ESM.xlsx-Data_S7-Unnamed_3
Genes (6): AHRR DNMT3A HIVEP3 HNRNPF LTA MACROD1

Column: 41467_2024_44841_MOESM4_ESM.xlsx-Data_S1-Unnamed_8
Genes (915): ABCC1 ABCC4 ABR ABTB2 ABTB3 ACACA ACHE ACOT2 ACOX2 ACOX3 ACSBG1 ACSF2 ACSM3 ACTB ACTN1 ADAMTS10 ADAMTS14 ADAMTS2 ADAP1 ADARB1 ADCY9 ADD3 ADGRA2 ADGRL1 ADH1C ADHFE1 ADK ADO ADORA2B ADRA2A ADTRP AHRR AK8 AKAP13 AKAP8L AKT3 ALPP ANKLE1 ANKRD11 ANKRD44 ANKS1A ANPEP ANXA13 ANXA4 AP1M1 APBA2 APBA3 APH1B APOL3 AQP1 ARAP1 ARF1 ARHGAP20 ARHGAP21 ARHGAP29 ARHGDIA ARHGEF12 ARHGEF25 ARHGEF26 ARHGEF3 ARID1A ARID5B ARL3 ARL4C ARMC7 ARPC1B ARSJ ARVCF ASAP1 ASB2 ASIC2 ASNS ATF3 ATOH8 ATP10A ATP11A ATP8A2 ATP9A ATXN2 AVP AVPR1B AXIN1 B3GALNT1 B4GALNT4 B4GALT1 BABAM2 BAG6 BAHCC1 BAIAP2 BANP BASP1 BCAN BCL11A BCL2 BCL7A BCO1 BHLHE40 BIK BLOC1S3 BMF BNIP2 BRCA2 BST2 BTBD19 C10orf95 C19orf44 C1QTNF3 C3orf18 C4orf36 C5AR2 C6orf132 CACNA1C CACNA1D CACNA2D4 CACNB2 CALHM2 CAMKK1 CAMTA1 CAND1 CAPZA2 CAPZB CARD11 CARS2 CAVIN1 CBFA2T3 CBFB CBX7 CC2D2A CCDC24 CCDC33 CCDC71 CCDC80 CCDC88B CCDC88C CCDC92 CCL2 CD247 CD300A CD38 CD59 CDC42BPB CDC7 CDK6 CDKAL1 CDKN1A CDYL CELF1 CENATAC CEP135 CERS4 CFAP46 CFLAR CHCHD4 CHLSN CHRM2 CHRNA5 CISH CLASP1 CLDN10 CLIP3 CLN5 CLSTN1 CLU CLUL1 CNOT12 CNR2 CNTNAP2 COL22A1 COL25A1 COLEC11 COLEC12 COMMD7 CORO2B CPA3 CPAMD8 CPNE3 CPNE5 CRACR2A CREG1 CREM CROCC CRTAC1 CRTC1 CRYGN CRYL1 CSF2 CSF2RB CSNK1G2 CSRNP1 CSRP1 CTTN CUTA CUX1 CX3CR1 CXCR5 CYP1A1 CYP26B1 CYSTM1 CYTH4 DBP DDHD1 DDIT4 DENND1A DENND1C DENND4A DGKA DGKD DHRS3 DHX33 DLEU7 DLG5 DMTN DNASE1L2 DNM3 DNMT3A DNTT DOK2 DOK4 DPM2 DPP9 DTHD1 DTNB DTX1 DUS1L DUS2 DUSP2 DUSP23 DUSP4 DUSP6 DYNC2I1 E2F1 ECE1 ECI1 EDARADD EDN2 EEIG1 EFCC1 EFEMP2 EFNA1 EFNA5 EGLN2 ELK3 ELOVL2 ELOVL6 ELP6 EMP1 ENTPD4 EOMES ERG ETS2 EVA1B EVC EVC2 EXOC2 EXT1 EZR F2RL3 FAM110A FAM131A FAM171A1 FAM171A2 FAM181B FAM222B FBLN2 FBLN7 FBRSL1 FBXL16 FBXL18 FBXO5 FCN2 FCRLB FECH FES FGF2 FGF23 FGR FHOD3 FKBP1A FKBP5 FLNB FLNC FLRT2 FNBP1 FOXD2 FOXI2 FOXJ3 FRMD4A FSIP1 FURIN GADD45GIP1 GAL3ST3 GALK1 GALNS GALNT16 GALNT2 GALNT5 GAS7 GBP5 GDF11 GFI1 GGA2 GIT1 GJC1 GLIS1 GMDS GNA12 GNG11 GNG12 GNG7 GNPDA1 GP5 GPR162 GPR39 GPR55 GPR68 GPSM3 GPX1 GRK5 GSTO2 GTPBP1 GTPBP2 H6PD HAP1 HDAC4 HDGF HIC1 HIF3A HIVEP3 HK1 HK3 HLA-DMA HMGA1 HMHB1 HNRNPF HNRNPL HNRNPUL1 HOPX HOXA4 HOXA7 HOXB3 HOXB4 HPN HPS4 HS6ST1 HSD17B14 HSD17B8 HTT IFITM1 IFT122 IGDCC3 IGF2BP3 IGSF9B IL17RC IL2RB IL3 IL32 IL4R IL7 IMP3 INPP5D INPP5E INPP5K IQCN IQSEC1 IRF2BP1 IRF5 ISG15 ITGA2B ITGAL ITGAM ITGB2 ITGB5 ITIH1 ITM2C ITPK1 ITPR1 JADE1 JAG2 JAML JARID2 JCAD JMJD8 KAT6A KAZALD1 KCNA3 KCNAB3 KCNIP3 KCNJ11 KCNN4 KCNQ1 KCP KDM2B KIAA0513 KIAA1614 KIF1C KIF3C KIF5C KIF7 KLC2 KLF11 KLF13 KLF16 KLF2 KLF6 KLHDC4 KLHDC7B KLHDC8B KLHL6 KLK1 KMT2A KMT5A KRT1 KRT71 KRT8 KSR1 LATS2 LDLRAD3 LGR6 LHPP LIMD2 LIME1 LINGO3 LMNA LMO1 LMO7 LOXL1 LPCAT1 LPIN1 LRIG1 LRP5 LRRC32 LRRC43 LRRC47 LRRC8D LRRN4CL LSM4 LSP1 LST1 LTA LTB4R LY6G5C LYN LZTS2 MACROD1 MAD1L1 MAG MAN1A1 MAN1C1 MANF MAP2K5 MAP3K14 MAPK13 MAPK7 MAPKBP1 MAS1L MBLAC1 MBNL2 MBTPS1 MCC MCF2L MDC1 MECOM MED15 MEGF6 MEOX1 METTL26 MFHAS1 MFSD2B MIDEAS MINK1 MLXIP MOB3B MPRIP MRPL55 MRTO4 MS4A15 MT2A MTERF2 MTRFR MTSS1 MTURN MVP MXD3 MYH10 MYH9 MYO1C MYO1G MYO5C MYOM1 MYOM2 NADK NADSYN1 NAV2 NCF4 NCMAP NDUFS5 NEK6 NEURL1B NFATC2 NFE2 NFE2L2 NFE2L3 NFIC NFKBIA NFKBIE NFKBIL1 NKX2-6 NKX6-3 NME9 NOS1AP NOTCH1 NOTCH4 NPM1 NPPA NR1H3 NR2F6 NRDC NREP NRG2 NRROS NSMF NT5C1A NTAN1 NTF3 NTPCR NXN OCLN OPRM1 OR2B6 OSBPL5 OSBPL6 OXA1L PABPC4 PACS2 PAFAH1B1 PAK4 PANK2 PANK4 PAOX PARD3 PARP1 PATL2 PATZ1 PAX5 PCBP1 PCCA PCDH9 PCF11 PCGF3 PCIF1 PDE6G PDLIM7 PDZD2 PEBP4 PELI2 PEX10 PFKFB3 PGAP3 PHC1 PHF19 PIK3IP1 PIK3R5 PIM3 PIP4K2A PIP5K1C PIPOX PITHD1 PITPNA PITPNC1 PITPNM2 PKM PLAGL1 PLAT PLCL2 PLD2 PLD6 PLEC PLEKHA6 PLEKHF1 PLEKHO2 PLXND1 PMEPA1 PNMA1 PODN PODNL1 POLRMT POP7 POU3F1 PPARGC1B PPP1CB PPP1R13L PPP1R15A PPP1R18 PPP1R9B PRDM10 PRDM15 PRDM16 PRF1 PRICKLE2 PRKAG2 PRKAR1B PRKCH PRKCZ PRKG2 PRR15 PRR29 PRRT1 PRRT3 PRSS23 PRX PSD PSMA7 PSMB8 PSTPIP2 PTBP1 PTGDR PTGDR2 PTGFRN PTK2B PTK6 PTK7 PTPRN2 PUSL1 PYCARD PYROXD1 PYROXD2 QTMAN RAB34 RAD52 RALA RALB RAP1GAP2 RAPGEF1 RARA RARG RARRES2 RASA3 RASSF5 RBM20 RBM26 RBM8A RBMS1 RBPJ RCAN1 RCAN3 RECQL5 REEP4 RELL1 RELT REM2 RERE REST RET RFX7 RFXAP RGS10 RGS3 RHBDD2 RHBDL3 RHOBTB2 RHOC RHOG RIN3 RIT1 RNF145 RNF216 RNF39 RNF4 RNF44 RNGTT ROR1 RORA RPAP3 RPL13 RPL28 RPS18 RPS3A RPS5 RPS6 RPS6KA4 RPTOR RUNX3 RUSF1 RXRB RYBP SCD SCIMP SCOC SEL1L3 SELENON SELENOT SEMA4A SEMA7A SERINC5 SETD1B SEZ6 SFI1 SFRP5 SFSWAP SGIP1 SH2B2 SH2D3C SH2D4A SH2D7 SHANK1 SHANK2 SHC1 SHLD1 SIAH3 SIK2 SIK3 SIN3B SKI SLC11A2 SLC18A2 SLC19A1 SLC1A4 SLC1A5 SLC20A1 SLC24A3 SLC29A1 SLC2A1 SLC38A10 SLC39A1 SLC40A1 SLC43A2 SLC43A3 SLC45A3 SLC4A8 SLC50A1 SLC52A3 SLC5A4 SLC9A3 SLC9B2 SLCO3A1 SLCO4A1 SLFN12L SMAD3 SMAD6 SMG6 SMIM3 SMOC2 SNED1 SNX10 SNX15 SORBS1 SORCS2 SORL1 SOX13 SOX18 SPATA33 SPECC1 SPG11 SPIB SPN SPSB1 SPTLC2 SRGAP3 SRRM3 SRRT SSH1 ST3GAL1 ST6GAL2 ST7 STAT4 STIM2 STK24 STX2 STXBP2 STXBP4 STXBP5 SUMF2 SUSD6 SYDE1 SYNGAP1 SYNGR1 SYNJ2 TACC1 TACC2 TAF10 TAF1B TANC1 TAOK3 TAP1 TBC1D14 TBC1D16 TBC1D2B TBC1D5 TBC1D9 TBCD TCEA2 TCEA3 TCP11 TDRD10 TECPR2 TEKTL1 TELO2 TEPSIN TEX19 TFPI2 TGFBR2 THBS1 THRA TIAM2 TIGIT TLCD1 TLE3 TLL2 TM4SF19 TM4SF5 TMEM114 TMEM33 TMEM51 TMPRSS6 TNF TNFRSF1B TNFRSF4 TNFRSF8 TNFSF14 TNIK TNIP2 TNK2 TNN TNPO1 TNRC18 TOGARAM2 TOLLIP TP53I13 TP63 TP73 TPI1 TPK1 TPM1 TPM4 TPST1 TRAF3 TRAF4 TRAF5 TREX1 TRIL TRIM11 TRIM14 TRIM65 TRIM69 TRIM71 TRIO TRIP6 TRMU TRPC4AP TSEN34 TSHR TSPAN4 TTC22 TTLL1 TTYH1 TWF2 TXNRD1 UBASH3A UBE2C UBE2D3 UBE2G2 UBE2Z UBTD2 ULK4 UNC119 UNC119B UNC45A USP2 USP22 USP7 UXS1 VARS1 VEGFC VKORC1 VMP1 VPS25 VPS52 VWA7 VWF WBP1L WDR37 WDR5 WDR91 WNK1 WNT8B WT1 WWOX XKR6 XPO6 XXYLT1 XYLT1 ZAP70 ZBTB16 ZBTB17 ZBTB25 ZBTB4 ZC3H12A ZC3H12D ZC3H3 ZDHHC14 ZFAND2B ZFHX3 ZFPM1 ZFYVE21 ZMIZ1 ZNF19 ZNF354B ZNF362 ZNF385D ZNF485 ZNF608 ZNF668 ZNF710 ZNRF1 ZP1

Column: 41467_2024_44841_MOESM4_ESM.xlsx-Data_S1-Unnamed_13
Genes (916): ABCC1 ABCC4 ABR ABTB2 ABTB3 ACACA ACHE ACOT2 ACOX2 ACOX3 ACSBG1 ACSF2 ACSM3 ACTB ACTN1 ADAMTS10 ADAMTS14 ADAMTS2 ADAP1 ADARB1 ADCY9 ADD3 ADGRA2 ADGRL1 ADH1C ADHFE1 ADK ADO ADORA2B ADRA2A ADTRP AHRR AK8 AKAP13 AKAP8L AKT3 ALPP ANKLE1 ANKRD11 ANKRD44 ANKS1A ANPEP ANXA13 ANXA4 AP1M1 APBA2 APBA3 APH1B APOL3 AQP1 ARAP1 ARF1 ARHGAP20 ARHGAP21 ARHGAP29 ARHGDIA ARHGEF12 ARHGEF25 ARHGEF26 ARHGEF3 ARID1A ARID5B ARL3 ARL4C ARMC7 ARPC1B ARSJ ARVCF ASAP1 ASB2 ASIC2 ASNS ATF3 ATOH8 ATP10A ATP11A ATP8A2 ATP9A ATXN2 AVP AVPR1B AXIN1 B3GALNT1 B4GALNT4 B4GALT1 BABAM2 BAG6 BAHCC1 BAIAP2 BANP BASP1 BCAN BCL11A BCL2 BCL7A BCO1 BHLHE40 BIK BLOC1S3 BMF BNIP2 BRCA2 BST2 BTBD19 C10orf95 C19orf44 C1QTNF3 C3orf18 C4orf36 C5AR2 C6orf132 CACNA1C CACNA1D CACNA2D4 CACNB2 CALHM2 CAMKK1 CAMTA1 CAND1 CAPZA2 CAPZB CARD11 CARS2 CAVIN1 CBFA2T3 CBFB CBX7 CC2D2A CCDC24 CCDC33 CCDC71 CCDC80 CCDC88B CCDC88C CCDC92 CCL2 CD247 CD300A CD38 CD59 CDC42BPB CDC7 CDK6 CDKAL1 CDKN1A CDYL CELF1 CENATAC CEP135 CERS4 CFAP46 CFLAR CHCHD4 CHLSN CHRM2 CHRNA5 CISH CLASP1 CLDN10 CLIP3 CLN5 CLSTN1 CLU CLUL1 CNOT12 CNR2 CNTNAP2 COL22A1 COL25A1 COLEC11 COLEC12 COMMD7 CORO2B CPA3 CPAMD8 CPNE3 CPNE5 CRACR2A CREG1 CREM CROCC CRTAC1 CRTC1 CRYGN CRYL1 CSF2 CSF2RB CSNK1G2 CSRNP1 CSRP1 CTTN CUTA CUX1 CX3CR1 CXCR5 CYP1A1 CYP26B1 CYSTM1 CYTH4 DBP DDHD1 DDIT4 DENND1A DENND1C DENND4A DGKA DGKD DHRS3 DHX33 DLEU7 DLG5 DMTN DNASE1L2 DNM3 DNMT3A DNTT DOK2 DOK4 DPM2 DPP9 DTHD1 DTNB DTX1 DUS1L DUS2 DUSP2 DUSP23 DUSP4 DUSP6 DYNC2I1 E2F1 ECE1 ECI1 EDARADD EDN2 EEIG1 EFCC1 EFEMP2 EFNA1 EFNA5 EGLN2 ELK3 ELOVL2 ELOVL6 ELP6 EMP1 ENTPD4 EOMES ERG ETS2 EVA1B EVC EVC2 EXOC2 EXT1 EZR F2RL3 FAM110A FAM131A FAM171A1 FAM171A2 FAM181B FAM222B FBLN2 FBLN7 FBRSL1 FBXL16 FBXL18 FBXO5 FCN2 FCRLB FECH FES FGF2 FGF23 FGR FHOD3 FKBP1A FKBP5 FLNB FLNC FLRT2 FNBP1 FOXD2 FOXI2 FOXJ3 FRMD4A FSIP1 FURIN GADD45GIP1 GAL3ST3 GALK1 GALNS GALNT16 GALNT2 GALNT5 GAS7 GBP5 GDF11 GFI1 GGA2 GIT1 GJC1 GLIS1 GMDS GNA12 GNG11 GNG12 GNG7 GNPDA1 GP5 GPR162 GPR39 GPR55 GPR68 GPSM3 GPX1 GRK5 GSTO2 GTPBP1 GTPBP2 H6PD HAP1 HDAC4 HDGF HIC1 HIF3A HIVEP3 HK1 HK3 HLA-DMA HMGA1 HMHB1 HNRNPF HNRNPL HNRNPUL1 HOPX HOXA4 HOXA7 HOXB3 HOXB4 HPN HPS4 HS6ST1 HSD17B14 HSD17B8 HTT IFITM1 IFT122 IGDCC3 IGF2BP3 IGSF9B IL17RC IL2RB IL3 IL32 IL4R IL7 IMP3 INPP5D INPP5E INPP5K IQCN IQSEC1 IRF2BP1 IRF5 ISG15 ITGA2B ITGAL ITGAM ITGB2 ITGB5 ITIH1 ITM2C ITPK1 ITPR1 JADE1 JAG2 JAML JARID2 JCAD JMJD8 KAT6A KAZALD1 KCNA3 KCNAB3 KCNIP3 KCNJ11 KCNN4 KCNQ1 KCP KDM2B KIAA0513 KIAA1614 KIF1C KIF3C KIF5C KIF7 KLC2 KLF11 KLF13 KLF16 KLF2 KLF6 KLHDC4 KLHDC7B KLHDC8B KLHL6 KLK1 KMT2A KMT5A KRT1 KRT71 KRT8 KSR1 LATS2 LDLRAD3 LGR6 LHPP LIMD2 LIME1 LINGO3 LMNA LMO1 LMO7 LOXL1 LPCAT1 LPIN1 LRIG1 LRP5 LRRC32 LRRC43 LRRC47 LRRC8D LRRN4CL LSM4 LSP1 LST1 LTA LTB4R LY6G5C LYN LZTS2 MACROD1 MAD1L1 MAG MAN1A1 MAN1C1 MANF MAP2K5 MAP3K14 MAPK13 MAPK7 MAPKBP1 MAS1L MBLAC1 MBNL2 MBTPS1 MCC MCF2L MDC1 MECOM MED15 MEGF6 MEOX1 METTL26 MFHAS1 MFSD2B MIB2 MIDEAS MINK1 MLXIP MOB3B MPRIP MRPL55 MRTO4 MS4A15 MT2A MTERF2 MTRFR MTSS1 MTURN MVP MXD3 MYH10 MYH9 MYO1C MYO1G MYO5C MYOM1 MYOM2 NADK NADSYN1 NAV2 NCF4 NCMAP NDUFS5 NEK6 NEURL1B NFATC2 NFE2 NFE2L2 NFE2L3 NFIC NFKBIA NFKBIE NFKBIL1 NKX2-6 NKX6-3 NME9 NOS1AP NOTCH1 NOTCH4 NPM1 NPPA NR1H3 NR2F6 NRDC NREP NRG2 NRROS NSMF NT5C1A NTAN1 NTF3 NTPCR NXN OCLN OPRM1 OR2B6 OSBPL5 OSBPL6 OXA1L PABPC4 PACS2 PAFAH1B1 PAK4 PANK2 PANK4 PAOX PARD3 PARP1 PATL2 PATZ1 PAX5 PCBP1 PCCA PCDH9 PCF11 PCGF3 PCIF1 PDE6G PDLIM7 PDZD2 PEBP4 PELI2 PEX10 PFKFB3 PGAP3 PHC1 PHF19 PIK3IP1 PIK3R5 PIM3 PIP4K2A PIP5K1C PIPOX PITHD1 PITPNA PITPNC1 PITPNM2 PKM PLAGL1 PLAT PLCL2 PLD2 PLD6 PLEC PLEKHA6 PLEKHF1 PLEKHO2 PLXND1 PMEPA1 PNMA1 PODN PODNL1 POLRMT POP7 POU3F1 PPARGC1B PPP1CB PPP1R13L PPP1R15A PPP1R18 PPP1R9B PRDM10 PRDM15 PRDM16 PRF1 PRICKLE2 PRKAG2 PRKAR1B PRKCH PRKCZ PRKG2 PRR15 PRR29 PRRT1 PRRT3 PRSS23 PRX PSD PSMA7 PSMB8 PSTPIP2 PTBP1 PTGDR PTGDR2 PTGFRN PTK2B PTK6 PTK7 PTPRN2 PUSL1 PYCARD PYROXD1 PYROXD2 QTMAN RAB34 RAD52 RALA RALB RAP1GAP2 RAPGEF1 RARA RARG RARRES2 RASA3 RASSF5 RBM20 RBM26 RBM8A RBMS1 RBPJ RCAN1 RCAN3 RECQL5 REEP4 RELL1 RELT REM2 RERE REST RET RFX7 RFXAP RGS10 RGS3 RHBDD2 RHBDL3 RHOBTB2 RHOC RHOG RIN3 RIT1 RNF145 RNF216 RNF39 RNF4 RNF44 RNGTT ROR1 RORA RPAP3 RPL13 RPL28 RPS18 RPS3A RPS5 RPS6 RPS6KA4 RPTOR RUNX3 RUSF1 RXRB RYBP SCD SCIMP SCOC SEL1L3 SELENON SELENOT SEMA4A SEMA7A SERINC5 SETD1B SEZ6 SFI1 SFRP5 SFSWAP SGIP1 SH2B2 SH2D3C SH2D4A SH2D7 SHANK1 SHANK2 SHC1 SHLD1 SIAH3 SIK2 SIK3 SIN3B SKI SLC11A2 SLC18A2 SLC19A1 SLC1A4 SLC1A5 SLC20A1 SLC24A3 SLC29A1 SLC2A1 SLC38A10 SLC39A1 SLC40A1 SLC43A2 SLC43A3 SLC45A3 SLC4A8 SLC50A1 SLC52A3 SLC5A4 SLC9A3 SLC9B2 SLCO3A1 SLCO4A1 SLFN12L SMAD3 SMAD6 SMG6 SMIM3 SMOC2 SNED1 SNX10 SNX15 SORBS1 SORCS2 SORL1 SOX13 SOX18 SPATA33 SPECC1 SPG11 SPIB SPN SPSB1 SPTLC2 SRGAP3 SRRM3 SRRT SSH1 ST3GAL1 ST6GAL2 ST7 STAT4 STIM2 STK24 STX2 STXBP2 STXBP4 STXBP5 SUMF2 SUSD6 SYDE1 SYNGAP1 SYNGR1 SYNJ2 TACC1 TACC2 TAF10 TAF1B TANC1 TAOK3 TAP1 TBC1D14 TBC1D16 TBC1D2B TBC1D5 TBC1D9 TBCD TCEA2 TCEA3 TCP11 TDRD10 TECPR2 TEKTL1 TELO2 TEPSIN TEX19 TFPI2 TGFBR2 THBS1 THRA TIAM2 TIGIT TLCD1 TLE3 TLL2 TM4SF19 TM4SF5 TMEM114 TMEM33 TMEM51 TMPRSS6 TNF TNFRSF1B TNFRSF4 TNFRSF8 TNFSF14 TNIK TNIP2 TNK2 TNN TNPO1 TNRC18 TOGARAM2 TOLLIP TP53I13 TP63 TP73 TPI1 TPK1 TPM1 TPM4 TPST1 TRAF3 TRAF4 TRAF5 TREX1 TRIL TRIM11 TRIM14 TRIM65 TRIM69 TRIM71 TRIO TRIP6 TRMU TRPC4AP TSEN34 TSHR TSPAN4 TTC22 TTLL1 TTYH1 TWF2 TXNRD1 UBASH3A UBE2C UBE2D3 UBE2G2 UBE2Z UBTD2 ULK4 UNC119 UNC119B UNC45A USP2 USP22 USP7 UXS1 VARS1 VEGFC VKORC1 VMP1 VPS25 VPS52 VWA7 VWF WBP1L WDR37 WDR5 WDR91 WNK1 WNT8B WT1 WWOX XKR6 XPO6 XXYLT1 XYLT1 ZAP70 ZBTB16 ZBTB17 ZBTB25 ZBTB4 ZC3H12A ZC3H12D ZC3H3 ZDHHC14 ZFAND2B ZFHX3 ZFPM1 ZFYVE21 ZMIZ1 ZNF19 ZNF354B ZNF362 ZNF385D ZNF485 ZNF608 ZNF668 ZNF710 ZNRF1 ZP1

Column: 41467_2024_44841_MOESM4_ESM.xlsx-Data_S9-Unnamed_4
Genes (1204): ABCC1 ABCC4 ABHD16A ABI3 ABR ABTB2 ABTB3 ACACA ACAP3 ACHE ACOT2 ACOT7 ACOX2 ACOX3 ACSBG1 ACSF2 ACSF3 ACSM3 ACTB ACTN1 ACVR1B ADAMTS10 ADAMTS14 ADAMTS2 ADAP1 ADARB1 ADCY9 ADD3 ADGRA2 ADGRL1 ADH1C ADHFE1 ADK ADO ADORA2B ADRA2A ADTRP AGAP1 AGO2 AHRR AK1 AK8 AKAP13 AKAP8L AKT3 ALAS1 ALDOA ALPI ALPP ANK1 ANKLE1 ANKRD11 ANKRD16 ANKRD44 ANKS1A ANPEP ANXA13 ANXA4 AP1M1 APBA2 APBA3 APH1B APOBEC3A APOL3 AQP1 AQP12B ARAP1 ARF1 ARHGAP20 ARHGAP21 ARHGAP26 ARHGAP29 ARHGDIA ARHGEF12 ARHGEF25 ARHGEF26 ARHGEF3 ARID1A ARID3A ARID5B ARL3 ARL4C ARMC7 ARPC1B ARRB1 ARSJ ARVCF ASAP1 ASB2 ASCL2 ASIC2 ASNS ATF3 ATF4 ATOH8 ATP10A ATP11A ATP8A2 ATP9A ATXN2 AVP AVPR1B AXIN1 B3GALNT1 B4GALNT4 B4GALT1 BABAM2 BAG6 BAHCC1 BAIAP2 BANP BASP1 BATF2 BCAN BCKDK BCL11A BCL2 BCL7A BCO1 BCOR BHLHE40 BIK BIN1 BLOC1S3 BMF BMP4 BNIP2 BRCA2 BSDC1 BSN BST2 BTBD19 C10orf95 C19orf44 C1QTNF3 C3orf18 C4orf36 C5AR2 C6orf132 CA5A CACNA1C CACNA1D CACNA2D4 CACNB2 CALHM2 CAMKK1 CAMTA1 CAND1 CAPN3 CAPN8 CAPZA2 CAPZB CARD11 CARS2 CAVIN1 CBFA2T3 CBFB CBX5 CBX7 CC2D2A CCDC127 CCDC24 CCDC33 CCDC71 CCDC80 CCDC88B CCDC88C CCDC92 CCL2 CD247 CD2BP2 CD300A CD38 CD59 CD82 CDC42BPB CDC7 CDK20 CDK6 CDKAL1 CDKN1A CDYL CELF1 CELSR1 CENATAC CEP135 CERS4 CFAP46 CFLAR CHADL CHCHD4 CHD3 CHLSN CHRM2 CHRNA5 CISH CLASP1 CLDN10 CLDN19 CLDND1 CLIP3 CLN5 CLSTN1 CLU CLUL1 CNN3 CNOT12 CNP CNR2 CNTNAP1 CNTNAP2 COASY COL22A1 COL25A1 COLEC11 COLEC12 COMMD7 CORO2B CPA3 CPAMD8 CPNE3 CPNE5 CPOX CPVL CRACR2A CREG1 CREM CROCC CRTAC1 CRTC1 CRTC2 CRYGN CRYL1 CSF2 CSF2RB CSF3R CSNK1D CSNK1G2 CSRNP1 CSRP1 CTTN CUTA CUX1 CX3CR1 CXCR5 CYLD CYP1A1 CYP26B1 CYSTM1 CYTH4 CYTIP DBP DBX2 DCTN1 DDHD1 DDIT4 DENND1A DENND1C DENND4A DGKA DGKD DHRS3 DHTKD1 DHX33 DIABLO DKK3 DLEU7 DLG5 DMTN DNAJC6 DNASE1L2 DNM3 DNMT3A DNTT DOK2 DOK4 DPF1 DPM2 DPP9 DTHD1 DTNB DTX1 DUOX1 DUS1L DUS2 DUSP2 DUSP23 DUSP4 DUSP6 DYNC2I1 E2F1 EBF3 ECE1 ECEL1 ECI1 EDARADD EDC3 EDN2 EEIG1 EFCC1 EFEMP2 EFNA1 EFNA5 EGLN1 EGLN2 EIF4G1 ELK3 ELOA ELOVL2 ELOVL6 ELP6 EMP1 ENTPD4 EOMES EPB41L3 ERG ESPN ETS2 ETV6 EVA1B EVC EVC2 EXOC2 EXT1 EZR F2 F2RL1 F2RL3 FAAP20 FAM110A FAM131A FAM171A1 FAM171A2 FAM181B FAM222B FBLN2 FBLN7 FBRSL1 FBXL16 FBXL18 FBXO5 FCHO1 FCN2 FCRLB FCSK FECH FES FGF18 FGF2 FGF23 FGR FHOD3 FKBP1A FKBP5 FLNB FLNC FLRT2 FNBP1 FNIP2 FOXD2 FOXI2 FOXJ3 FOXP4 FRMD4A FSIP1 FURIN FUT6 FYN GADD45GIP1 GAK GAL3ST3 GALK1 GALNS GALNT16 GALNT2 GALNT5 GAS7 GATA3 GATD3 GBP5 GDF11 GFI1 GGA2 GIT1 GJC1 GLIS1 GLOD5 GMDS GNA12 GNG11 GNG12 GNG7 GNPDA1 GP5 GP6 GPD2 GPR15 GPR162 GPR25 GPR39 GPR55 GPR62 GPR68 GPSM3 GPX1 GRIK3 GRK5 GRM2 GRN GSE1 GSTO2 GTPBP1 GTPBP2 H2BC11 H6PD HADH HAP1 HDAC4 HDGF HIC1 HIF3A HIPK2 HIVEP3 HK1 HK3 HLA-DMA HLA-E HMGA1 HMHB1 HMX3 HNRNPA2B1 HNRNPF HNRNPL HNRNPUL1 HOPX HOXA4 HOXA7 HOXB2 HOXB3 HOXB4 HPN HPS4 HPSE2 HS6ST1 HSD17B14 HSD17B8 HTT HUS1 IFFO2 IFITM1 IFITM3 IFT122 IFT172 IFT81 IGDCC3 IGF2BP1 IGF2BP3 IGLL1 IGSF9B IL16 IL17RC IL2RB IL3 IL32 IL4R IL7 IMP3 INPP5D INPP5E INPP5K INTS1 IQCN IQSEC1 IRF2BP1 IRF5 IRX1 ISG15 ITGA2B ITGAL ITGAM ITGB2 ITGB5 ITIH1 ITM2C ITPK1 ITPKB ITPR1 JADE1 JADE2 JAG2 JAML JARID2 JCAD JMJD8 KAT6A KAZALD1 KCNA3 KCNAB3 KCNIP3 KCNJ11 KCNJ8 KCNN4 KCNQ1 KCP KDM2B KIAA0513 KIAA1614 KIF13B KIF1C KIF3C KIF5C KIF7 KLC2 KLF11 KLF13 KLF16 KLF2 KLF6 KLHDC4 KLHDC7B KLHDC8B KLHL6 KLK1 KMT2A KMT5A KRT1 KRT71 KRT8 KRTAP5-10 KRTAP5-8 KSR1 LAMP1 LAPTM4A LARP4B LAT LATS2 LDLRAD3 LGR6 LHPP LIMD2 LIME1 LIMS1 LINGO3 LMF1 LMNA LMO1 LMO7 LOXL1 LOXL3 LPCAT1 LPIN1 LRIG1 LRP5 LRRC32 LRRC43 LRRC47 LRRC8D LRRN4CL LSM4 LSP1 LST1 LTA LTB4R LY6G5C LYN LZTS2 MACROD1 MACROD2 MAD1L1 MAG MAN1A1 MAN1C1 MANF MAP1A MAP2K5 MAP3K14 MAPK13 MAPK7 MAPKBP1 MARCHF4 MAS1L MBLAC1 MBNL2 MBTPS1 MCC MCF2L MDC1 ME3 MECOM MED12L MED15 MEGF6 MEOX1 METTL26 MFHAS1 MFSD2B MGAT3 MIB2 MIDEAS MINK1 MLXIP MOB3A MOB3B MPC2 MPI MPRIP MRO MRPL55 MRTO4 MS4A15 MSI2 MSMP MT2A MTERF2 MTFR1L MTRFR MTSS1 MTURN MVP MXD3 MYH10 MYH9 MYLK3 MYO1C MYO1G MYO5C MYO7B MYOM1 MYOM2 NADK NADSYN1 NALCN NAT8 NAV2 NCAM1 NCAPH NCF4 NCMAP NCOR2 NDE1 NDUFA11 NDUFS5 NEK6 NEURL1B NEURL3 NFATC1 NFATC2 NFE2 NFE2L2 NFE2L3 NFIC NFKBIA NFKBIE NFKBIL1 NGF NKX2-6 NKX6-3 NME9 NMUR1 NOMO3 NOS1AP NOTCH1 NOTCH4 NPM1 NPPA NR1H3 NR2F6 NRARP NRDC NREP NRG2 NRROS NSD1 NSMF NT5C1A NTAN1 NTF3 NTHL1 NTPCR NWD1 NWD2 NXN OCLN ODC1 OPRM1 OR2B6 OR6C4 OR6X1 OSBPL5 OSBPL6 OXA1L P2RX1 P4HTM PABPC4 PACS2 PAFAH1B1 PAK4 PANK2 PANK4 PAOX PARD3 PARD6G PARN PARP1 PATL2 PATZ1 PAX5 PCBP1 PCCA PCDH9 PCF11 PCGF3 PCIF1 PDE3A PDE6G PDLIM7 PDZD2 PEAK1 PEBP4 PELI2 PEX10 PFKFB3 PGAP3 PGLYRP2 PHC1 PHF19 PHF20 PHTF2 PIK3CD PIK3IP1 PIK3R5 PILRB PIM2 PIM3 PIP4K2A PIP5K1C PIPOX PITHD1 PITPNA PITPNC1 PITPNM1 PITPNM2 PKM PLAGL1 PLAT PLAU PLCL2 PLD2 PLD6 PLEC PLEKHA6 PLEKHF1 PLEKHG1 PLEKHG6 PLEKHO2 PLXNA2 PLXNB1 PLXND1 PMAIP1 PMEPA1 PNMA1 PODN PODNL1 POLK POLQ POLRMT POMT1 POP4 POP7 POU3F1 PPARGC1B PPBP PPP1CB PPP1R13L PPP1R15A PPP1R18 PPP1R9B PPP2R5C PPTC7 PRAG1 PRDM10 PRDM15 PRDM16 PRF1 PRICKLE2 PRKAG2 PRKAR1B PRKCH PRKCZ PRKG2 PRR15 PRR29 PRRT1 PRRT3 PRSS23 PRTG PRX PSD PSMA7 PSMB8 PSTPIP2 PTBP1 PTDSS2 PTGDR PTGDR2 PTGER2 PTGFRN PTK2 PTK2B PTK6 PTK7 PTMS PTPRJ PTPRN2 PUSL1 PXDN PXMP4 PYCARD PYROXD1 PYROXD2 QTMAN RAB11FIP1 RAB34 RAB7A RAD52 RALA RALB RALGDS RAP1GAP2 RAPGEF1 RARA RARG RARRES2 RASA3 RASSF5 RBM20 RBM26 RBM47 RBM8A RBMS1 RBP7 RBPJ RCAN1 RCAN3 RECQL5 REEP4 RELL1 RELT REM2 RERE REST RET RFX1 RFX7 RFXAP RGS10 RGS3 RHBDD2 RHBDL3 RHBG RHCE RHD RHOBTB2 RHOC RHOG RIN3 RIT1 RNF145 RNF216 RNF39 RNF4 RNF44 RNGTT ROR1 RORA RORC RPAP3 RPL13 RPL28 RPL35 RPS18 RPS3A RPS5 RPS6 RPS6KA1 RPS6KA4 RPTOR RRS1 RTL3 RUBCN RUNX3 RUSF1 RXRA RXRB RYBP S100A4 S100A5 SAFB SBNO2 SCD SCIMP SCOC SCYL1 SDHA SDK1 SEL1L3 SELENON SELENOT SEMA3B SEMA4A SEMA4B SEMA7A SEPTIN9 SERINC5 SETD1B SETD3 SEZ6 SFI1 SFRP5 SFSWAP SFXN3 SGCE SGF29 SGIP1 SH2B2 SH2D3C SH2D4A SH2D7 SHANK1 SHANK2 SHC1 SHFL SHLD1 SIAH3 SIK2 SIK3 SIN3B SIT1 SKI SLC11A2 SLC18A2 SLC19A1 SLC1A4 SLC1A5 SLC20A1 SLC24A3 SLC24A4 SLC25A23 SLC25A45 SLC29A1 SLC2A1 SLC2A6 SLC37A4 SLC38A10 SLC39A1 SLC40A1 SLC43A2 SLC43A3 SLC45A3 SLC4A4 SLC4A8 SLC50A1 SLC52A3 SLC5A4 SLC6A11 SLC9A3 SLC9B2 SLCO3A1 SLCO4A1 SLFN12L SMAD3 SMAD6 SMAP2 SMG6 SMIM3 SMOC2 SNAPC2 SNED1 SNX10 SNX15 SOCS3 SORBS1 SORCS2 SORL1 SOX13 SOX18 SPATA31C1 SPATA31H1 SPATA33 SPECC1 SPG11 SPIB SPN SPSB1 SPTLC2 SRGAP3 SRRM3 SRRT SRSF10 SRSF2 SSH1 SSRP1 ST3GAL1 ST6GAL2 ST7 STAC2 STAT4 STIM2 STK24 STOML2 STON2 STX2 STXBP2 STXBP4 STXBP5 SULT1C2 SUMF2 SUSD4 SUSD6 SYDE1 SYNDIG1 SYNGAP1 SYNGR1 SYNJ2 SYT2 TACC1 TACC2 TAF10 TAF1B TAFA5 TANC1 TAOK3 TAP1 TAP2 TBC1D10A TBC1D14 TBC1D16 TBC1D2B TBC1D5 TBC1D9 TBCD TCEA2 TCEA3 TCP11 TDRD10 TECPR2 TEKTL1 TELO2 TEPSIN TERT TEX19 TFPI2 TGFBR2 THADA THBS1 THRA TIAM2 TIE1 TIGIT TLCD1 TLCD5 TLE3 TLL2 TM4SF19 TM4SF5 TMCC1 TMEM114 TMEM205 TMEM33 TMEM51 TMPRSS6 TNF TNFRSF1B TNFRSF4 TNFRSF8 TNFSF14 TNIK TNIP2 TNK2 TNN TNPO1 TNRC18 TNXB TOGARAM2 TOLLIP TOR4A TP53I13 TP63 TP73 TPI1 TPK1 TPM1 TPM4 TPST1 TRAF2 TRAF3 TRAF4 TRAF5 TRAF7 TREX1 TRIL TRIM11 TRIM14 TRIM65 TRIM69 TRIM71 TRIO TRIP6 TRMU TRPC4AP TRPS1 TSEN34 TSHR TSPAN4 TSPAN9 TTC22 TTLL1 TTLL9 TTYH1 TWF2 TXNRD1 TYRO3 UBASH3A UBE2C UBE2D3 UBE2E1 UBE2G2 UBE2Z UBTD2 UBXN11 ULK4 UNC119 UNC119B UNC45A UPF1 USP2 USP22 USP7 UXS1 VARS1 VEGFC VKORC1 VMP1 VPS25 VPS37B VPS52 VWA7 VWCE VWF WASF2 WBP1L WDR18 WDR37 WDR5 WDR91 WIPF2 WIZ WLS WNK1 WNT6 WNT8B WT1 WWOX XKR6 XPO6 XXYLT1 XYLT1 ZAP70 ZBTB16 ZBTB17 ZBTB25 ZBTB4 ZBTB46 ZBTB7B ZC3H11A ZC3H12A ZC3H12D ZC3H3 ZDHHC14 ZEB2 ZFAND2B ZFHX3 ZFPM1 ZFYVE21 ZIC2 ZMIZ1 ZMYND8 ZNF19 ZNF20 ZNF267 ZNF354B ZNF362 ZNF385D ZNF485 ZNF581 ZNF608 ZNF611 ZNF668 ZNF689 ZNF710 ZNF747 ZNF808 ZNRF1 ZP1
